Paper: PMC4682808
Source: Rummagene, which extracts columns of genes from supplementary tables. Genes are given as human symbols even where the study used another organism, and not in the table's order.

Column: pone.0144896.s001.docx-1-
Caption: the sampling schedule and information about each sample were given in Table A in **S1 File**  All of the supporting tables and figures were listed in the S1 File.It includes information on the sample IDs, sample descriptions, sampling dates and sample numbers in the field experiment (Table A); Concentrations of PCBs in grapes from national markets and e-waste dismantling area (Table B); Correlations among PCB homologues in copper sulfates of field experiment (C1~C2) samples and agricultural grade (C3~C10) samples (Table C); The concentrations of Σ19PCBs in air and soil samples from different functional zones and sampling time (Table D); The homologue distribution of PCBs in CuSO4 of field experiment (C1~C2), agricultural grade CuSO4 (C3~C10) and analytical grade CuSO4 (C11~C14) (Fig A); Loading plot of Principle component analysis (PCA) of PCBs in national grape samples (Fig B); Congener profiles of PCBs in (a) air, (b) soil samples and (c) national air survey (Fig C).(DOCX)  Click here for additional data file
Genes (15): PSMD1 RPS13 RPS15 RPS16 RPS17 RPS18 RPS19 RPS20 RPS21 RPS23 RPS24 RPS25 RPS26 RPS27 RPS5

Column: pone.0144896.s001.docx-2-Unnamed_0
Genes (8): C12orf57 C2 C3 C4A C5 C6 C7 C9
